Paper: PMC3652308
Gene lists read by software from the paper's tables and supplementary files (Rummagene). Names were converted to human gene symbols, whatever the organism studied; row order is not kept.

Column: DataSheet9.XLSX-Hs_Junction_S1_vs_HC_p5_average-Ensembl
Caption: Click here for additional data file
Genes (321): COPS5, ENC1, KANK1, FYRD1, PDHX, CPNE3, RAD51C, HSCB, CLSTN1, ARPC2, POC5, SATB1, REXO2, VGLL4, USP8, BCL2L1, MARK4, RSRP1, MAP1S, ARHGAP12, FYN, SNRPN, PRUNE1, CSNK1A1, RSRC2, RPS6KA2, RBX1, LAMTOR4, MPC1, NDUFB6, ZMYM6, FKBP5, MBTPS1, AP2B1, SUPT20H, CCDC149, HERC4, EDN3, SLC14A1, FAM174C, SFI1, RER1, ZNF100, CADPS2, EIF5B, INTS11, TPST1, CD80, SH3YL1, RELL2, DHX15, TEX30, SUSD1, RIC8B, PDE4D, PRKD1, TPM1, USH1C, ADCYAP1R1, RGS3, EXD2, STAMBP, CHMP5, UFD1, NAA35, VAPB, CD1E, KLC1, SPIDR, SVIL, UQCC1, PPP6R3, KIAA1671, DUSP4, GCSAML, DICER1, PPP1R18, UPF2, GOLT1B, OSBPL1A, TLCD3A, PLAGL1, KIF21A, CDH12, DBI, SORBS2, MORF4L2, MAL, RNF14, COL6A2, MAPK8IP2, RAPGEF6, BCLAF1, DOT1L, FCGR2A, CLEC16A, TRIT1, BIRC6, CIAPIN1, PANK4, TFG, TMEM218, FBXL12, BTK, SLMAP, UVRAG, ARHGEF12, TMIGD3, SLC68A1, PNISR, ST7L, EMC1, ADARB1, VOPP1, CA5B, CSF2RA, SMARCA2, RPGR, MSANTD4, CNIH4, CLK4, WIPF2, TBL1XR1, LPGAT1, QTMAN, TTN, HSD17B6, FLNB, ANAPC16, ACYP2, CACNA1F, LIN54, DAD1, PPP1R1C, DOCK7, CRYZ, MTRES1, SEC16A, ZNF451, ZNF365, RGL4, SRI, TRA2A, MPV17, DDI2, SEC31A, SESN1, HINT1, DIAPH2, TRMT10B, SLAMF7, ATOSA, MBNL3, ERBIN, CANX, NUDT13, CD55, DPCD, RWDD1, MIMS1, HM13, HMGN4, THADA, TRAK1, IKZF3, PDE8A, NOP14, C5orf34, PIP4K2A, RABGAP1L, ACTR3B, KANSL1L, PHF20, PHACTR3, SEC13, DGKZ, DCTN4, CERS4, CARD8, TVP23A, RHEBL1, VASP, RPP21, MAST4, RPGRIP1L, DCAF6, GOLGA8J, PCID2, UIMC1, TMEM254, FBN1, APTX, RUNX1T1, WDR20, LAIR1, NUSAP1, NUP58, EIF2AK2, FASTK, USP53, DNAJB5, CTBP2, ITPRID1, CCDC3, NPM1, FTH1, JARID2, NRG1, ENOSF1, LZIC, DENND4C, CLEC4A, CISD1, THAP5, OSBPL6, HNRNPA2B1, NDUFB2, SLC25A42, INTS6L, ADGRG1, RNF182, ITSN1, GYG2, PTGES3, CNOT9, ALAD, SS18, ACP3, OS9, MAP7D2, PON2, SNRK, AMDHD2, VKORC1, CNOT4, MANBAL, TTC3, AP2S1, SAMD4B, DNMT3A, RPRD2, ANKRD10, MGAT1, HPCAL1, HBG2, GEMIN8, PTOV1, ZNF783, RPL10, MTPAP, CREM, PRMT7, ABCA7, NOS1, SRSF7, LYSMD4, TRIM22, IDH3G, FCRL1, UBC, HSD11B1L, CSGALNACT1, GPATCH2L, PLAAT4, IFI44L, TCOF1, SDHC, RBM41, SELENOF, CHMP2B, EHBP1, OSBPL9, MXI1, HDAC9, CCDC167, SNUPN, XRCC4, TERF1, XAF1, EIF5, SGK1, SYNJ1, SLC31A2, ARL6IP6, GLT8D1, CPPED1, TMEM69, RFT1, POLB, SP2, KCTD20, FANK1, CAPG, HIP1R, TIMM17B, MYO3B, PIGC, RPS15A, SZRD1, KRT18, KCNK16, SCAMP5, GTF2H2C, AGTR1, CHAT, ACAD8, CLU, FBXW7, FAM193B, RBM6, MGST3, ACTA2, TRIP12, SECISBP2, LY9, SERINC4, EPB41, FOXP1, TMEM14C, ROMO1, BRCA1

Column: DataSheet9.XLSX-Hs_Junction_S1_vs_HC_p5_average-symbol
Caption: Click here for additional data file
Genes (326): SNUPN, DOCK7, WDR20, ZNF365, BCLAF1, SLC25A42, REXO2, SYNRG, UQCC1, CERS4, SECISBP2, POC5, GTF2H2C, UPF2, ADARB1, SS18, UBC, OSBPL6, KANK1, ACAD8, MANBAL, XAF1, TLCD3A, LZIC, PPP1R18, UFD1, CPPED1, PPP6R3, DIAPH2, CTBP2, SLC31A2, TRIM22, FTH1, RPS6KA2, MAST4, VGLL4, CHAT, PTOV1, RPGRIP1L, ROMO1, ENOSF1, CNIH4, SDHC, ERBIN, RAD51C, RNF14, RPP21, MGAT1, SLAMF7, PRKD1, NOP14, HM13, THADA, MSANTD4, TEX30, QTMAN, EPB41, CPNE3, THAP5, TIMM17B, FCRL1, SFI1, EIF5B, CCDC149, PIGC, SLC68A1, CSNK1A1, RAPGEF6, PDHX, TMEM69, RBX1, MGAM, NDUFB6, RHEBL1, DGKZ, ARL6IP6, ABCA7, PRUNE1, COA8, CLK4, CDH12, TCOF1, CD80, ALAD, TFG, ACYP2, WIPF2, KIAA1671, TTC3, AP2B1, RUNX1T1, CHMP2B, MAP7D2, FCGR2A, SMARCA2, LYSMD4, RABGAP1L, ITPRID1, APTX, RIC8B, PDE4D, CLEC4A, HINT1, EHBP1, KRT18, SCAMP5, SRSF7, VKORC1, VAPB, DENND4C, LY9, CLU, HIP1R, FKBP5, FLNB, RFT1, RER1, RWDD1, FBN1, HSCB, PHF20, MAPK8IP2, PNISR, PDE8A, PIP4K2A, SNRPN, PRMT7, RELL2, UIMC1, BCL2L1, IKZF3, IDH3G, USH1C, SVIL, CLSTN1, EIF5, TERF1, MORF4L2, SGK1, CISD1, ZMYM6, SUSD1, ACTA2, DICER1, RPRD2, SH3YL1, MTPAP, GYG2, PLAAT4, MAP1S, EDN3, FANK1, ARHGAP12, ZNF451, NRG1, RGL4, ADGRG1, KANSL1L, CCL3L1, ACTR3B, MTRES1, KCNK16, MGST3, TVP23A, PTGES3, CNOT4, DUSP4, INTS6L, RPL10, LAMTOR4, SESN1, STRADA, CCDC7, AP2S1, CCL4L1, FBXW7, ANKRD10, SERINC4, FYN, NPM1, BIRC6, SLC14A1, CIAPIN1, COL6A2, PON2, TPST1, MXI1, SPIDR, PHACTR3, GCSAML, HNRNPA2B1, TMEM254, NDUFB2, INTS11, FAM193B, TMEM14C, XRCC4, SLMAP, GOLT1B, RSRC2, STAMBP, MARK4, RGS3, CCDC3, MAL, HERC4, CNOT9, FASTK, ACP3, GPATCH2L, SATB1, TRA2A, DPCD, MBNL3, FOXP1, TTN, TBL1XR1, DOT1L, EXD2, PCID2, TRMT10B, NUDT13, CANX, CHMP5, AGTR1, MBTPS1, NAA35, RPGR, ENC1, DBI, KIF21A, USP53, SP2, DNAJB5, BRCA1, EMC1, LAIR1, CSF2RA, RBM6, HSD11B1L, DHX15, CARD8, RPS15A, MYO3B, SNRK, PANK4, HPCAL1, MIMS1, NUSAP1, HSD17B6, BTK, TRIT1, CA5B, CACNA1F, DDI2, HDAC9, SEC16A, RBM41, POLB, ZNF100, DCTN4, SRI, CRYZ, ADORA3, DAD1, EIF2AK2, AMDHD2, TMEM218, SUPT20H, VASP, JARID2, SEC31A, MPV17, CD1E, SAMD4B, KCTD20, ARPC2, NOS1, PPP1R1C, UVRAG, SEC13, ZNF783, PLAGL1, MPC1, GOLGA8J, C5orf34, OSBPL9, FYRD1, CREM, COPS5, LPGAT1, ST7L, TPM1, DCAF6, USP8, SZRD1, CD55, CLEC16A, RNF182, GLT8D1, ATOSA, IFI44L, ITSN1, NUP58, HBG2, CSGALNACT1, RSRP1, OS9, CCDC167, ANAPC16, FAM174C, CAPG, GEMIN8, DNMT3A, TRIP12, ARHGEF12, ADCYAP1R1, HMGN4, SORBS2, CADPS2, SYNJ1, LIN54, TRAK1, OSBPL1A, VOPP1, FBXL12

Column: DataSheet12.XLSX-Hs_Junction_S1_vs_HC_p5_average-Ensembl
Caption: Click here for additional data file
Genes (167): NDUFAF4, CEP97, RPS6KA2, ZNF596, PDE4DIP, EHBP1, FOXP4, FNDC3A, CUEDC1, TMEM165, PDIK1L, TPM1, LYST, SENP1, GPR155, RPS15A, SETDB2, SELENOM, SSUH2, SLC25A21, SDCCAG8, COPE, ANKRD27, CNTNAP2, TMEM134, LARP1B, RAD51C, SLC4A10, TMEM209, DBI, SEPTIN1, SMC5, SPECC1L, KDM5B, FKTN, XRN1, TMEM258, SOD1, CYBB, THOC2, SETD4, BTBD16, SH3YL1, ZNF791, ZC3H13, AP2B1, AP2M1, EEF1A1, RABL6, TCERG1L, RAD51B, XAF1, NRN1, CCL20, PRUNE2, DST, TOPBP1, ACAT2, TMEM14A, TXLNB, CEP295, EDN3, RPGRIP1L, IFT74, FKBP5, ITIH4, CSGALNACT1, WIPF2, SLC22A1, NOP14, ZNF365, SUCNR1, THAP6, MED31, TOP2A, WWTR1, UVRAG, UBE2T, SRRM2, ANP32E, TAAR6, SMARCA2, CRACD, METTL3, MRPL33, SGO1, GTF3C6, MYO5A, AK8, SCUBE1, TTN, MYO5C, GASK1B, CEP57, PPA2, TAOK3, GKAP1, THAP12, UGGT2, CACNA1D, FOXM1, SHISA5, COL15A1, BSDC1, ZNF184, UTRN, ACYP2, HERC5, MSI2, GSTO1, COL6A2, TTF2, USP8, ANAPC1, DPY30, HSD17B6, C5orf22, PLEKHA5, SS18, FDFT1, NUP62CL, VPS11, ENPP3, ANKRD10, SYNJ1, DRC9, MLLT10, PANK4, DLG5, FASTKD1, NME3, HDGFL3, NEXN, TRPV4, MAST4, PLAAT5, ANXA2, LARP1, ANKRD26, RBM22, EMSY, SECISBP2L, SLC23A1, PHF20L1, VPS53, CORIN, SIRT7, SEC16A, SLC18A1, EIF3J, CD177, SPATS2L, SRRM1, KIF11, CAPN1, IFI44L, TMEM18, ITPRID1, EFCAB6, HEATR1, ZNF414, PATJ, CHMP5, KTN1, DNMT1, TRAK1, SLC13A2

Column: DataSheet12.XLSX-Hs_Junction_S1_vs_HC_p5_average-symbol
Caption: Click here for additional data file
Genes (169): SYNJ1, KDM5B, HERC5, PANK4, SIRT7, LYST, AK8, FOXM1, EHBP1, RABL6, MAST4, TAAR6, ZNF414, MSI2, PPA2, UGGT2, BTBD16, ACAT2, NBPF11, AP2B1, ZNF184, ANP32E, THOC2, BSDC1, SEPTIN1, SS18, FASTKD1, GTF3C6, ENPP3, HEATR1, COPE, WIPF2, ITPRID1, GSTO1, RAD51C, COL15A1, ITIH4, SEC16A, GASK1B, TRPV4, MYO5A, MED31, TAOK3, CD177, CYBB, SMARCA2, TMEM134, CCL4L1, LARP1, WWTR1, ZNF365, DBI, SGO1, RPS15A, PATJ, PLEKHA5, SMC5, GKAP1, CNPY2, SSUH2, SETD4, SH3YL1, ANKRD10, ZNF596, ACYP2, SHISA5, DNMT1, USP8, ZNF791, HSD17B6, RPGRIP1L, CRACD, CAPN1, CUEDC1, EIF3J, TTF2, SRRM2, XAF1, ANKRD27, ANAPC1, SPECC1L, NRN1, RPS6KA2, METTL3, CORIN, SETDB2, RBM22, SDCCAG8, SLC25A21, FDFT1, UVRAG, FOXP4, TPM1, DST, CEP295, KTN1, SLC23A1, TRAK1, XRN1, NDUFAF4, COL6A2, FKTN, NOP14, CCL20, TOP2A, VPS11, PDIK1L, SRRM1, SOD1, CEP57, PLAAT5, NME3, CACNA1D, AP2M1, TXLNB, SECISBP2L, DPY30, FNDC3A, CHMP5, CHN2, CNTNAP2, CSGALNACT1, MYO5C, TCERG1L, NUP62CL, ANXA2, VPS53, SCUBE1, SPATS2L, THAP12, PHF20L1, LARP1B, UBE2T, MLLT10, TOPBP1, PRUNE2, SLC13A2, IFI44L, C5orf22, TMEM209, TMEM165, FKBP5, TTN, EDN3, ZC3H13, CEP97, TMEM14A, SUCNR1, DRC9, EFCAB6, SLC22A1, KIF11, SLC18A1, DLG5, EMSY, RAD51B, UTRN, IFT74, NEXN, MRPL33, SLC4A10, GPR155, SENP1, EEF1A1, PDE4DIP, ANKRD26, TMEM258, TMEM18, THAP6

Column: DataSheet15.XLSX-new_supp_table-Unnamed_52
Caption: Click here for additional data file
Genes (251): DCTN4, MBNL3, CD1E, USH1C, ITSN1, PIP4K2A, CSGALNACT1, RAD51C, NDUFB6, ADGRG1, TRIT1, TPM1, MAPK8IP2, SGK1, NUSAP1, CNOT9, MAL, SYNJ1, RPL10, CLK4, ST7L, UVRAG, FLNB, TRIP12, APTX, PCID2, NUDT13, ANKRD10, TPST1, SPIDR, LPGAT1, TRIM22, UBC, SEC16A, STAMBP, RIC8B, PPP6R3, CLEC4A, CTBP2, RPGR, MAP1S, FAM193B, CLSTN1, NDUFB2, OSBPL9, PRMT7, CREM, PLAAT4, RUNX1T1, RPS15A, EDN3, RSRP1, ALAD, VGLL4, SDHC, XAF1, EHBP1, CANX, FBN1, CRYZ, TERF1, CD55, ZNF783, SZRD1, RPGRIP1L, RSRC2, MPV17, INTS11, ADORA3, CD80, DICER1, MARK4, MGAM, NAA35, VOPP1, STRADA, CLEC16A, DUSP4, SLC14A1, FCGR2A, ACP3, VKORC1, SESN1, RWDD1, KRT18, FBXW7, KCTD20, PTOV1, MTPAP, MPC1, UIMC1, ZMYM6, SAMD4B, RBX1, COPS5, USP53, TMEM254, ACTR3B, SLC25A42, CSNK1A1, BTK, RPRD2, KANK1, MORF4L2, BCL2L1, TRA2A, HSD17B6, TBL1XR1, SP2, ABCA7, EIF2AK2, SUPT20H, HIP1R, ADARB1, THADA, PANK4, AGTR1, XRCC4, GPATCH2L, TIMM17B, HPCAL1, WIPF2, HERC4, BRCA1, SMARCA2, FYN, PLAGL1, LY9, ZNF365, PON2, PDE8A, CSF2RA, VASP, UPF2, NOP14, FASTK, SRSF7, CADPS2, SCAMP5, ARHGAP12, ACAD8, CHMP5, ERBIN, UFD1, AP2S1, GLT8D1, DIAPH2, TRAK1, SRI, ADCYAP1R1, ZNF451, HDAC9, ENOSF1, TFG, MXI1, TTN, SORBS2, DNMT3A, FBXL12, SYNRG, DHX15, BCLAF1, VAPB, CHMP2B, FAM174C, GYG2, ACYP2, REXO2, SFI1, DNAJB5, PRUNE1, CHAT, RBM6, NUP58, SLAMF7, DOT1L, UQCC1, SNUPN, DGKZ, IDH3G, PRKD1, EIF5, HINT1, NRG1, ACTA2, PDHX, RNF14, POLB, HMGN4, TCOF1, GEMIN8, NOS1, DCAF6, CNIH4, LAIR1, DAD1, CNOT4, CIAPIN1, RBM41, MAST4, SS18, SLC68A1, PDE4D, DENND4C, RPS6KA2, SEC31A, SATB1, RGS3, SEC13, SH3YL1, CACNA1F, PHF20, SNRK, CLU, SLC31A2, TLCD3A, AP2B1, CPPED1, CA5B, EPB41, GOLT1B, HNRNPA2B1, IKZF3, RABGAP1L, ENC1, JARID2, FKBP5, MGAT1, MBTPS1, ARPC2, USP8, IFI44L, SECISBP2, SVIL, OS9, DBI, FTH1, QTMAN, EXD2, CPNE3, CARD8, CCDC7, CDH12, CAPG, OSBPL1A, CISD1, ARHGEF12, NPM1, RER1, COL6A2, EIF5B

Column: DataSheet15.XLSX-new_supp_table-Unnamed_53
Caption: Click here for additional data file
Genes (245): WIPF2, SH3YL1, FBXW7, FTH1, TPM1, UIMC1, NOP14, PON2, PDHX, ACTA2, ABCA7, NPM1, LPGAT1, RBM6, ADARB1, QTMAN, SFI1, CLEC16A, HINT1, USP8, CLEC4A, FASTK, AP2S1, NOS1, RSRP1, SVIL, ZMYM6, ANKRD10, OSBPL9, USP53, EIF2AK2, TMIGD3, LY9, EIF5, RABGAP1L, TPST1, XRCC4, SLC14A1, MXI1, STAMBP, CHMP2B, RAD51C, CD55, ENOSF1, CARD8, PANK4, RBX1, PLAGL1, RPGRIP1L, NUSAP1, BCL2L1, IFI44L, JARID2, SUPT20H, VGLL4, NAA35, SLAMF7, TFG, SDHC, CTBP2, CACNA1F, RNF14, ACAD8, OSBPL1A, BCLAF1, KANK1, FKBP5, EXD2, NDUFB2, TCOF1, TBL1XR1, DUSP4, MPC1, UPF2, CA5B, KCTD20, MTPAP, PRMT7, DNAJB5, RER1, ITSN1, HPCAL1, PHF20, HMGN4, RWDD1, CSF2RA, SS18, MGAT1, DAD1, CLSTN1, ZNF451, CLU, SECISBP2, TRA2A, CLK4, INTS11, HSD17B6, SGK1, PDE4D, THADA, EIF5B, SCAMP5, OS9, XAF1, DCTN4, CHAT, DNMT3A, EHBP1, FBN1, CNOT9, MAST4, SNUPN, GLT8D1, MBTPS1, NDUFB6, TERF1, CPPED1, VOPP1, ARPC2, PDE8A, PRUNE1, ACYP2, HERC4, MAP1S, ERBIN, NUDT13, RSRC2, ZNF783, APTX, KRT18, FAM193B, SYNJ1, SESN1, TRIP12, RIC8B, DENND4C, BTK, CREM, SLC31A2, FLNB, ADCYAP1R1, SNRK, DGKZ, CNIH4, SEC16A, CRYZ, TTN, POLB, TRIT1, GPATCH2L, DCAF6, MAPK8IP2, ACTR3B, ACP3, USH1C, RBM41, ST7L, AMDHD2, SLC68A1, UVRAG, ARHGEF12, AGTR1, HIP1R, PLAAT4, SRI, DOT1L, SEC13, MBNL3, RPS15A, RPL10, PRKD1, CIAPIN1, ADGRG1, EPB41, PTOV1, UBC, PCID2, GOLT1B, UQCC1, RUNX1T1, PIP4K2A, TRAK1, SZRD1, TLCD3A, BRCA1, MARK4, COPS5, VASP, CISD1, ALAD, RPGR, RPS6KA2, REXO2, CPNE3, TRIM22, COL6A2, NRG1, VAPB, SP2, DIAPH2, NUP58, UFD1, RPRD2, IDH3G, CDH12, SMARCA2, DDI2, FBXL12, MAL, CNOT4, SRSF7, SORBS2, VKORC1, CD1E, SPIDR, CAPG, FCGR2A, FYN, HDAC9, GEMIN8, ENC1, CHMP5, DICER1, GYG2, ZNF365, DBI, DHX15, CD80, RGS3, MORF4L2, TIMM17B, CADPS2, MPV17, HNRNPA2B1, AP2B1, ARHGAP12, TMEM254, CSGALNACT1, CSNK1A1, PPP6R3, TTC3, CANX, EDN3, SEC31A, SATB1

Column: DataSheet15.XLSX-new_supp_table-Unnamed_56
Caption: Click here for additional data file
Genes (251): CISD1, RPS15A, FCGR2A, EDN3, PRMT7, COPS5, AP2B1, HERC4, PLAGL1, LAIR1, NPM1, DOT1L, KRT18, SLAMF7, CNOT9, AGTR1, HSD17B6, TMIGD3, PIP4K2A, TPST1, TPM1, DHX15, SLC25A42, VOPP1, FKBP5, FBN1, KCTD20, SGK1, RSRP1, GOLT1B, PHF20, RPGR, STAMBP, PON2, ERBIN, DENND4C, RBX1, DICER1, FAM193B, ZMYM6, SLC68A1, RIC8B, EIF5B, UBC, SDHC, SLC31A2, BCL2L1, EIF2AK2, RPP21, TRIT1, DCAF6, BTK, MPC1, DNAJB5, NDUFB2, CD80, XRCC4, TBL1XR1, SAMD4B, CDH12, RUNX1T1, SEC16A, HPCAL1, VASP, USP8, GLT8D1, COL6A2, JARID2, SPIDR, ADCYAP1R1, MORF4L2, SORBS2, TFG, SNRK, IDH3G, DBI, VKORC1, TRIM22, FBXW7, UIMC1, OSBPL9, ACTA2, TRIP12, SRSF7, ANKRD10, AP2S1, CREM, CA5B, NOS1, LPGAT1, DUSP4, SMARCA2, UFD1, PRKD1, ABCA7, RWDD1, CAPG, AMDHD2, ZNF365, RPL10, PANK4, CD1E, SECISBP2, DNMT3A, ARHGEF12, OSBPL1A, NOP14, PCID2, SEC31A, MXI1, CIAPIN1, ENOSF1, DDI2, VAPB, UQCC1, RBM6, CHMP2B, CNIH4, SLC14A1, IKZF3, NUP58, ADARB1, SP2, SCAMP5, HDAC9, SH3YL1, ST7L, ENC1, TCOF1, ZNF783, QTMAN, ADGRG1, RPGRIP1L, RABGAP1L, RSRC2, MAP1S, ZNF451, EIF5, MPV17, USP53, ACTR3B, KANK1, CHAT, PRUNE1, NAA35, ACYP2, HIP1R, PTOV1, CANX, WIPF2, MBNL3, LY9, SATB1, CSGALNACT1, ACAD8, SEC13, GYG2, UVRAG, MTPAP, CD55, RPS6KA2, MBTPS1, CACNA1F, ARPC2, CHMP5, SNUPN, SESN1, TRA2A, TIMM17B, MAST4, MAPK8IP2, RBM41, SRI, MGAT1, INTS11, VGLL4, TTN, PDHX, RER1, APTX, MARK4, SVIL, PPP6R3, CLEC4A, NUSAP1, ACP3, OS9, SZRD1, FYN, IFI44L, HINT1, GEMIN8, THADA, FAM174C, SFI1, CTBP2, XAF1, RNF14, EPB41, BCLAF1, DAD1, DCTN4, CPNE3, PDE4D, DGKZ, BRCA1, ITSN1, GPATCH2L, FTH1, EHBP1, SYNJ1, CNOT4, DIAPH2, MAL, ALAD, EXD2, REXO2, ARHGAP12, CLEC16A, TTC3, PDE8A, HMGN4, NDUFB6, CPPED1, CADPS2, TMEM254, CARD8, TERF1, FBXL12, UPF2, CLU, HNRNPA2B1, CLSTN1, RAD51C, NRG1, TLCD3A, CLK4, CSF2RA, SS18, SUPT20H, NUDT13, USH1C, CRYZ, CSNK1A1, FASTK, RPRD2, FLNB, POLB, PLAAT4, TRAK1, RGS3

Column: DataSheet15.XLSX-new_supp_table-Unnamed_58
Caption: Click here for additional data file
Genes (255): TTC3, XRCC4, ARHGAP12, CD80, SYNJ1, INTS11, MTPAP, FCGR2A, TLCD3A, HNRNPA2B1, DUSP4, DOT1L, HDAC9, CPPED1, RUNX1T1, RBM6, TBL1XR1, VGLL4, EHBP1, SEC13, ADARB1, DICER1, HSD17B6, STRADA, TRIP12, PRKD1, CLEC16A, SUPT20H, VASP, PPP6R3, GYG2, SESN1, TRIT1, CDH12, MBTPS1, CD1E, RPS6KA2, UVRAG, ENC1, NDUFB6, SLC68A1, FAM193B, DBI, MAP1S, ADGRG1, FKBP5, CHMP5, SVIL, CSF2RA, RGS3, RPGR, CHAT, SEC16A, DCAF6, NDUFB2, ADORA3, ST7L, ACAD8, SECISBP2, LPGAT1, USP53, FYN, PLAGL1, HERC4, DHX15, FLNB, CCDC7, MAL, KCTD20, DNMT3A, SMARCA2, GEMIN8, ZNF365, PHF20, SDHC, RSRP1, MORF4L2, TRA2A, APTX, IFI44L, ACTA2, EIF2AK2, TCOF1, GLT8D1, MARK4, CIAPIN1, SLC14A1, IDH3G, SLC25A42, SPIDR, DGKZ, SRI, DCTN4, RBM41, JARID2, BRCA1, FBXW7, ERBIN, UIMC1, SLAMF7, FAM174C, OSBPL1A, CANX, HPCAL1, SLC31A2, FBN1, SH3YL1, CSNK1A1, SFI1, POLB, OS9, SCAMP5, IKZF3, DDI2, RPL10, MAPK8IP2, MXI1, RPRD2, GOLT1B, UPF2, CLEC4A, RWDD1, TMEM254, NOP14, TTN, USH1C, KRT18, PRMT7, NOS1, CPNE3, EPB41, PDE8A, PRUNE1, NUSAP1, LY9, CHMP2B, RNF14, PDHX, THADA, TPM1, RSRC2, ENOSF1, NAA35, VAPB, EIF5, ZNF783, EIF5B, PTOV1, VOPP1, UBC, TFG, FTH1, COL6A2, SS18, SNRK, RPGRIP1L, CLU, MBNL3, ITSN1, PON2, DIAPH2, CNIH4, CA5B, CNOT9, AP2S1, RIC8B, CADPS2, ZMYM6, WIPF2, NPM1, AMDHD2, QTMAN, CISD1, CACNA1F, RABGAP1L, PIP4K2A, CAPG, ARHGEF12, CTBP2, CSGALNACT1, DNAJB5, USP8, TERF1, KANK1, PCID2, TPST1, SP2, AP2B1, CRYZ, GPATCH2L, MGAT1, MPV17, CREM, SNUPN, HINT1, BCLAF1, ALAD, ZNF451, EDN3, CD55, FASTK, BTK, CLK4, MGAM, REXO2, PANK4, DENND4C, ANKRD10, HIP1R, ACYP2, MPC1, RAD51C, ARPC2, LAIR1, RPS15A, SGK1, TRAK1, RPP21, UFD1, RER1, ACP3, SZRD1, VKORC1, XAF1, SAMD4B, AGTR1, DAD1, ABCA7, HMGN4, NUP58, CLSTN1, RBX1, SYNRG, EXD2, SRSF7, TRIM22, TIMM17B, CARD8, MAST4, SEC31A, UQCC1, ACTR3B, ADCYAP1R1, PLAAT4, COPS5, BCL2L1, PDE4D, OSBPL9, FBXL12, STAMBP, NUDT13, CNOT4, NRG1, SATB1, SORBS2
